Source: Rummagene, which extracts columns of genes from supplementary tables. Genes are given as human symbols even where the study used another organism, and not in the table's order.

Genes (101): ABCD4 ACHE ALS2CL AP1G2 APOL3 APTX ATF2 ATP8B3 C1D C1orf159 CAPN10 CAPRIN2 CASC3 CC2D1B CCHCR1 CHD4 CLK4 COASY COMMD3 COPS8 CREM CSF1 D2HGDH DDIT3 DHRS2 DMTF1 DXO ECHDC2 EEF1A1 F10 GON4L GORASP1 GPATCH4 HDAC7 HIF3A HNRNPA1 HYAL3 IFT56 IL16 IRF7 KANSL3 KLHL21 KLK3 LCN12 LGR6 M6PR MECR MST1 NAA40 NABP1 NAGK NICN1 NPRL2 OFD1 OGFOD2 OGT PABIR2 PKP4 PLA2G6 PLAGL1 PLXDC1 PPM1J PPP4R1 PPP6R3 PRUNE1 RABGGTA RBM39 RBM5 RPL27A RPS28 RUSC1 SECISBP2 SETD4 SH3TC1 SHISA5 SIPA1L1 SLC13A2 SLC75A1 SNX5 SRSF5 STING1 STK40 TAB3 TAF1D TARBP2 TASOR TIMM17B TMCC1 TMEM134 TMEM141 TMEM25 TMEM91 TRIM26 TRIM27 TRIQK TTC39A YJEFN3 ZC3H11A ZNF177 ZNF692 ZNF839
Column: srep01689-s2.xls-S36a-2_Inclusion_in_Cancer-GeneID; srep01689-s2.xls-S36a-2_Inclusion_in_Cancer-geneSymbol
Caption: Supplementary InformationSupplementary Files

Genes (108): ABCD4 ACHE ACOT8 ACSL4 ACTG2 ALAD ALKBH6 APBB1 APTX ARFGAP2 ATF2 ATP8B3 BPHL C1D C1orf159 CARD8 CBX3 CC2D1B CCDC51 CCHCR1 CCSAP CD37 CHD4 CIMAP1B CKMT1B CLDND1 CLK4 COMMD3 COPS8 CXorf38 DHRS2 EDF1 EEF1D EMC9 ENTREP3 EPS8L2 F10 FAM13A FBXW9 FKBP11 FUBP1 GAK GPATCH4 HIF3A HNRNPH1 IDH3B IFT56 IL16 INTS11 JMJD7-PLA2G4B KATNA1 KCTD10 KRTCAP2 LCN12 LGR6 MECR MPV17 MST1 NAA40 NABP1 NAGK NICN1 NOL8 NPHP3 OGFOD2 OSGEP P2RX7 PCID2 PCYT1A PFKL PPM1J PPP1R12A PSD4 PTGES2 RACK1 RASAL1 RBM39 RNASET2 RNF216 RPL13A RPL27A RPLP0 RUSC1 SECISBP2 SIPA1L1 SLC2A3 SLC35H1 SLC43A3 SYTL2 TAF1D TIMM17B TJAP1 TMEM134 TMEM141 TMEM25 TMEM63B TNK2 TPT1 TRIP12 UNC93B1 VASH2 VPS26C WDR45 WDR75 XPNPEP1 ZNF177 ZNF462 ZNF692
Column: srep01689-s2.xls-S36a-3_Exclusion_in_Normal-GeneID; srep01689-s2.xls-S36a-3_Exclusion_in_Normal-geneSymbol
Caption: Supplementary InformationSupplementary Files

Genes (13): AKAP13 CEP78 CSNK1G3 ENY2 GRAMD2B PAM PCM1 PHF20L1 PRPF4 RABL6 SDCBP TLE4 WWC1
Column: srep01689-s2.xls-S36a-4_Inclusion_in_Normal-GeneID; srep01689-s2.xls-S36a-4_Inclusion_in_Normal-geneSymbol
Caption: Supplementary InformationSupplementary Files

Genes (137): ABCD4 ACTG2 ADARB1 ADGRB2 AKR1B1 ALMS1 AMPH ARHGEF5 ATAT1 AUP1 BCL11A BDH2 BPTF CABYR CACNA1G CARD8 CARS2 CDK18 CDKN1C CEP170 CIBAR1 CIZ1 COL6A6 CPSF7 CSAD CTNND1 DAG1 DCAF13 DGCR6 DGKZ DGLUCY ELAPOR1 ELN EOGT EWSR1 FAAP20 FAXDC2 FCF1 FNTA FUZ GAPDH GCNT2 HCFC1R1 HMGN2 HNRNPH3 IFI27L1 IL32 INPP4A IQCN IRF9 KAT6B KIAA0586 KLC1 KLHL24 LARP7 LETM2 LETMD1 LYN MADD MARS1 MATR3 MBD5 MGLL MIGA2 MTRF1 MYO1G MYO7A NDUFV1 NEBL NFATC4 NGLY1 NICN1 NRBP2 NT5M OLAH PCBP4 PDCD6 PDPN PDXK PFKM PHB1 PHC1 PHYHD1 PIGA PIGG PILRB PLAGL1 PLEKHH2 PLK3 PLOD3 PTCD2 PTMA PYROXD2 RAB15 RABGGTB RAN RDH13 RNF185 ROBO3 RPL13A RPL15 RPL7A RPP30 RPS12 RPS16 RPS3 RTEL1 SDHC SERHL2 SKA2 SLC17A9 SLC25A37 SMARCA2 SPAG6 SPEG SYVN1 TARBP2 TEX9 THOC2 TLE2 TMBIM6 TMEM150A TMEM175 TNNT2 TRAK1 TRAPPC4 TRO TTLL3 U2AF1 UBE2N WDR90 WIPI2 XPNPEP1 ZMYM2 ZMYM5 ZNF7 ZXDC
Column: srep01689-s2.xls-S36b-2_Inclusion_in_Cancer-GeneID; srep01689-s2.xls-S36b-2_Inclusion_in_Cancer-geneSymbol
Caption: Supplementary InformationSupplementary Files

Genes (125): ABCD4 ACO2 ACTG2 ADARB1 ADGRB2 AKR1B1 AMPH ASAP3 ATP5PO BCL11A BCS1L CABYR CACNA1G CHCHD7 CIBAR1 COL6A6 COX7C CPNE1 CTNND1 DAG1 DCUN1D4 DGKZ DLG1 DMAC2L DMAP1 DPY30 DYNC2I1 ELMOD3 ELN FAAP100 FAXDC2 FBXO3 FKBP10 FKBP1B FNTA FUZ GALT GAPDH GGA1 HLA-A HMBS HMGN2 HNRNPH1 HSD17B7 IFI44 ING5 IQCB1 ITGA7 ITPA IVD KIAA0586 LAS1L LETM2 LETMD1 LRRCC1 LZTR1 MATR3 MDH2 MFF MORN2 MRPL38 MRPS11 MRPS2 MTO1 MTRF1 MYO1G MYO7A NCDN NGLY1 NOL8 NPRL3 NT5C3B NT5M NUP98 OLAH OSBPL3 PCBP4 PCID2 PFKM PHC1 PHYHD1 PLEKHB1 PLEKHH2 PNISR POLR2G PPIE PPIF PTCD2 PTPRE PYROXD2 RAB15 RALGDS RNF185 RPL13A RPL7A RREB1 SDHC SDR39U1 SEMA4A SH3YL1 SLC12A7 SLC17A9 SMARCA2 SPAG6 SPATA20 SPEG SS18L1 STK36 TAFAZZIN TARBP2 THOC2 THOC5 TMEM150A TMEM177 TNNT2 TOX4 TTC14 UBE2D4 UBE2N VEGFA WDR90 ZC3H11A ZC3HAV1 ZNF561 ZNF7
Column: srep01689-s2.xls-S36b-3_Exclusion_in_Normal-GeneID; srep01689-s2.xls-S36b-3_Exclusion_in_Normal-geneSymbol
Caption: Supplementary InformationSupplementary Files

Genes (5): FGFR1 KMT2C PTBP3 RANBP3 ZMYND8
Column: srep01689-s2.xls-S36b-4_Inclusion_in_Normal-GeneID; srep01689-s2.xls-S36b-4_Inclusion_in_Normal-geneSymbol
Caption: Supplementary InformationSupplementary Files

Genes (45): ANK1 ANKRD6 BBS1 BCR CA12 CARF CAST CDK5RAP3 CDK7 CYP4B1 DCAF6 DMKN DPM1 ENOSF1 GPHN GYG2 IRF7 KMT5A MFAP4 MICALL1 MRRF NOD2 PALM2AKAP2 PGAP2 PGR PPRC1 PTPN12 RAC1 RANBP10 RAP1B RNF144B RPS3 RUBCNL SOBP SPAG8 SRP72 ST6GALNAC2 STX16 TIMM9 TNS4 TSPAN14 UBE2Q2 USP3 ZBTB38 ZCCHC10
Column: srep01689-s2.xls-S36c-1_Exclusion_in_Cancer-GeneID; srep01689-s2.xls-S36c-1_Exclusion_in_Cancer-geneSymbol
Caption: Supplementary InformationSupplementary Files

Genes (36): ABCD4 ARHGAP40 ARIH2 CASP10 CCDC24 CDKN3 COQ10B DAP3 DOCK9 ENDOV GABBR1 HNRNPD IL17RC LGR6 LIPH ME3 PDE9A PGD PHF20 PITPNC1 PPP1R13B PRKN PRR5 PTPN13 RIC8B ROBO3 SCAF1 SIPA1L1 SLC41A1 SLC43A3 SNCAIP TLK1 TSPAN14 USP43 VIPAS39 ZNG1A
Column: srep01689-s2.xls-S36c-2_Inclusion_in_Cancer-GeneID; srep01689-s2.xls-S36c-2_Inclusion_in_Cancer-geneSymbol
Caption: Supplementary InformationSupplementary Files

Genes (39): ABCB8 ABCD4 ANKRD10 ANXA2 AP1S3 ARHGAP4 CALML4 CDK10 CNOT2 DNM1L DTYMK ELN ENDOV GABARAPL1 GTF2H1 HDAC8 HLCS IFNAR2-IL10RB INTS6 KCNMA1 MCCC1 MICU1 MPC1 NGLY1 PARP12 PHF20 PTK2 RAD17 ROBO3 RRM2B SCARA5 SIL1 SIPA1L1 SKIC8 TENT2 TNC TNFRSF25 WBP1 ZNG1A
Column: srep01689-s2.xls-S36c-3_Exclusion_in_Normal-GeneID; srep01689-s2.xls-S36c-3_Exclusion_in_Normal-geneSymbol
Caption: Supplementary InformationSupplementary Files

Genes (38): AASDH AFG3L2 ANK1 ARFGAP2 ARID4B BCL2L11 CARF CCDC66 COL8A1 CYP4B1 DEAF1 DLG1 DMKN DNM1 EPB41L2 FAM184A FGFR2 GCOM1 GLB1 GTF2H1 GYG2 HEATR5A HLA-A KRIT1 MDM2 MRPL48 PDE4DIP PGAP2 PLAT PTGES3 RAP1B RASA4 RELA STX16 TOM1L2 TTC3 VPS28 ZCCHC10
Column: srep01689-s2.xls-S36c-4_Inclusion_in_Normal-GeneID; srep01689-s2.xls-S36c-4_Inclusion_in_Normal-geneSymbol
Caption: Supplementary InformationSupplementary Files

Genes (520): AAAS ABCC10 ABCC3 ABCC5 ABCD4 ABCF3 ABHD14B ABHD16A ACAA1 ACAD10 ACAD11 ACCS ACSM1 ADAM32 ADAMTS10 ADARB1 ADCY4 ADD1 ADGRD1 ADGRL4 ADHFE1 AEBP1 AEBP2 AFTPH AGER AKR1B1 ALDH3A1 ALDH3B1 ALKBH2 ALPK1 ALS2CL AMT ANAPC5 ANKHD1-EIF4EBP3 ANKRD52 ANKZF1 ANO9 AP1G2 APEX1 APOL3 AQP3 ARAP3 ARFGEF1 ARHGAP26 ARHGAP33 ARHGAP9 ARHGEF40 ARL2 ARMCX4 ASTE1 ATAT1 ATF3 ATG16L1 ATG16L2 ATP5MC1 ATXN2L ATXN7L2 BAP1 BAZ2A BBS1 BCL2L11 BCL3 BCS1L BDH2 BEST1 BRD1 BRD2 BRPF1 BTF3 BTN3A2 C1QTNF6 C8orf58 CACNB3 CAMK2B CAPRIN2 CARD19 CARD9 CASP4 CC2D1B CCDC136 CCDC14 CCDC157 CCDC158 CCDC24 CCDC74A CCDC74B CCDC88B CCNK CCNL2 CD164L2 CD247 CD36 CD3E CDIN1 CDK16 CDK18 CEACAM19 CELSR3 CFAP119 CFAP157 CFAP298 CFAP410 CFAP69 CFAP70 CHD2 CHORDC1 CHRD CIZ1 CLIC3 CLMN CMYA5 CNKSR1 CNNM3 COASY COL17A1 COL7A1 COPS6 CPNE1 CPT1B CRACR2B CRBN CREBZF CRIP1 CSF3 CSF3R CSTPP1 CTSG CUTA CXCL3 CYP4F11 CYP4F12 DALRD3 DCAF11 DDAH2 DDIT3 DDR1 DDX11 DDX18 DDX47 DDX51 DENND4B DENND6B DFFB DGKA DGKZ DHRS2 DMKN DMTN DNAH1 DNAH10 DNAJC11 DNASE1L3 DNHD1 DOCK8 DPF2 DPP7 DRC3 DRG2 DTX3 DUSP28 DYNC1LI1 ECEL1 ECHDC2 EGFL8 ELMOD3 ELP5 EML3 ENDOV EPB41L2 EPN3 ERI1 ERICH1 ESPN EWSR1 EXOC7 FAABTP FAH FAM135A FBXL6 FBXO7 FLII FLNA FLT4 FTH1 FYCO1 GABARAPL1 GALT GAPDH GAREM2 GBA2 GBGT1 GLYCTK GMPPA GNG5 GORASP1 GPAA1 GPAT2 GPATCH4 GRIP2 GRM2 GSTZ1 HAAO HAT1 HAX1 HCFC1R1 HDAC10 HDAC3 HDAC7 HDLBP HEXD HID1 HLA-C HMGN1 HMGN2 HNRNPC HNRNPH1 HPN HSH2D HTRA2 ICAM4 ICOSLG IDH3B IFRD2 IFT27 IFT80 IK IL17RC IL1B ILK ILKAP ING4 INPP5J INTS6 INTS6L IRAG2 ITGA3 ITGA5 ITK ITPRID2 JAML JMJD7-PLA2G4B KCNC4 KDM2B KIF12 KIZ KLF6 KLRD1 KLRK1 KMT5C KRT15 KRT18 KRT8 L3MBTL2 LAMA4 LARGE2 LCN2 LGI4 LIME1 LIMS2 LLGL1 LMLN LMNTD2 LST1 LUC7L MAMDC4 MAN2A2 MANSC1 MAP4K2 MAP7D1 MAPKBP1 MARS1 MATR3 MCOLN1 MFSD2A MICALL2 MKRN1 MLXIP MLXIPL MMAB MOSPD3 MRPL52 MRPL55 MST1 MT1E MUS81 MYO7A NAA40 NAALAD2 NAGK NDUFAF7 NECAB3 NELFCD NELFE NELL2 NFATC4 NFKBIB NICN1 NKIRAS2 NLK NMRK1 NOTCH4 NPAS2 NPHP1 NPHP4 NPR2 NPRL2 NSG1 NTRK1 OBSL1 OVGP1 OXSM P4HTM PABPC4 PAPOLG PAQR6 PARP1 PEAR1 PFDN5 PFKL PGAP1 PGGHG PHF1 PHF20L1 PHF7 PHRF1 PIDD1 PIGO PIGQ PIK3CD PILRB PKD1 PLAGL1 PLK3 PML PNISR PNPLA7 POLM POMT1 PORCN PPFIBP2 PPP1R7 PRG2 PRKD2 PRMT5 PRODH PRP4K PRPF40B PRRC2A PRRG2 PRX PSMB4 PSMD11 PSMD4 PTGR2 PTPRN QKI RABL6 RACK1 RAD52 RAD54L2 RAI2 RALGDS RANGRF RAP1GAP RAPGEF3 RASL10A RBM33 RBM39 RCCD1 REC8 REPS1 RGN RGS11 RHBDF1 RNF123 RNF207 ROBO3 RPGR RPL12 RPL13 RPL13A RPL18 RPL23 RPL28 RPL3 RPL7A RPL8 RPL9 RPLP1 RPP21 RPP30 RPS18 RPS2 RPS28 RPS3 RPS6KB2 RPS6KL1 RRP12 RRP8 RSRP1 RUFY1 RUSC1 S100A13 SAMD4A SCARB1 SDK1 SF1 SF3B1 SH2D3A SH3TC1 SHISA5 SHROOM4 SLAIN2 SLC17A9 SLC25A37 SLC26A6 SLC35C1 SLC39A9 SLC41A3 SLC4A11 SLC75A1 SLC7A6 SMARCC2 SMARCD3 SMARCE1 SMOX SNRPA1 SNRPE SNX15 SNX16 SNX32 SORBS3 SP140L SPAG4 SPAG8 SPEF2 SPNS1 SRRM1 SRSF5 SSB SSR2 STAB1 STAG3 STARD3NL STEAP2 STING1 STK32C STX18 SUPT7L SYNE4 SYT8 SYTL1 SYVN1 TAF1D TAFAZZIN TBC1D25 TCEAL2 TCEAL4 TCF7 TELO2 TFAP2A THBS3 TINAGL1 TJAP1 TKFC TLE2 TMEM107 TMEM138 TMEM150A TMEM175 TMEM218 TMEM25 TMEM33 TMEM41B TMEM91 TMUB2 TNFRSF10B TNFRSF25 TNFRSF4 TNNT2 TNS2 TOGARAM2 TOP3B TPCN1 TPM3 TPT1 TRAPPC13 TRIM27 TRIM45 TRIM69 TRO TSSC4 TTC23 TTLL3 TUBGCP6 UBE2V1 UBXN1 USP42 VARS2 WBP1 WDFY4 WDR45 WDR70 WDR73 WDR90 WDTC1 XPOT YPEL4 ZBTB21 ZDHHC4 ZGPAT ZNF10 ZNF446 ZNF577 ZNF662 ZNF691 ZNF7 ZNF711 ZNF76 ZSWIM7
Column: srep01689-s2.xls-S36d-2_Inclusion_in_cancer-GeneID; srep01689-s2.xls-S36d-2_Inclusion_in_cancer-geneSymbol
Caption: Supplementary InformationSupplementary Files

Genes (6): ARGLU1 BUD23 CNOT2 DCAF6 METTL21A ZNF711
Column: srep01689-s2.xls-S36e-1_Exclusion_in_Cancer-GeneID; srep01689-s2.xls-S36e-1_Exclusion_in_Cancer-geneSymbol
Caption: Supplementary InformationSupplementary Files

Genes (685): ABCE1 ABHD14B ABRAXAS2 ACOT9 ACTN4 ACTR2 ACVR1 ADAM9 ADGRF5 ADGRG1 AFAP1 AFG3L2 AFMID AHCTF1 AHCYL1 AHSA1 AK2 AKAP7 ALS2 AMD1 AMIGO2 AMMECR1L ANK1 ANK2 ANKLE2 ANKMY1 ANKRD11 ANKRD33B ANXA5 ANXA6 AP3D1 AP4B1 AP5M1 API5 APOL1 APOL3 AREL1 ARF4 ARHGAP42 ARHGEF10L ARHGEF3 ARID1B ARID5A ARL8B ARMC10 ARPC2 ASAP1 ASH1L ASNS ASPSCR1 ATAD2 ATE1 ATF7IP ATG10 ATG16L2 ATP11C ATP13A3 ATP1A2 ATP1B3 ATP2C1 ATP5PB ATP9A ATPAF2 ATXN2 ATXN2L AXL B4GALT4 BAZ2B BCAR1 BCAT2 BCL11A BCL2L12 BCLAF3 BCOR BCS1L BDH1 BDH2 BFAR BIRC3 BLTP2 BOC BOD1L1 BRD10 BRD9 BTBD10 C14orf93 C6orf136 C8orf58 CAMK1 CAMK2G CAMTA1 CAPN10 CAPRIN2 CARD8 CBX4 CCDC122 CCDC14 CCDC57 CCDC66 CCDC82 CCM2 CCNT2 CD44 CD63 CD81 CD82 CD99L2 CDC42BPA CDH1 CDH11 CDK10 CDK2 CDK8 CDYL CEBPZOS CENATAC CEP164 CEP170 CEP43 CFAP298 CGREF1 CHD2 CHI3L2 CHRAC1 CHSY1 CIMAP1B CLDN15 CLDND1 CLIC1 CLPX CLTA COL3A1 COL8A1 COL9A2 CPSF4 CPSF6 CREBBP CREBZF CRTAP CRTC2 CSF1 CSF2RB CSRP1 CSTPP1 CTNND1 CTTN CUL1 CYLD D2HGDH DAP3 DCAF6 DCTD DCUN1D4 DDR1 DDX11 DDX6 DECR1 DELE1 DENND2B DENND5A DESI2 DGKD DGLUCY DGUOK DHDH DHRS4L2 DHRS7B DICER1 DIS3 DIS3L2 DLG3 DMTF1 DNAJA1 DNAJB6 DNAJC12 DRAM2 DRC3 DST DTYMK EBPL ECRG4 EEF1A1 EEF1D EEIG1 EFCAB13 EFCAB14 EGLN3 EHBP1L1 EIF2S3 EIF3I EIF3K EIF3M EIF4A1 EIF4G1 ELF5 ELK3 ELL2 ELMOD3 ELP2 EMP3 ENTREP1 EPB41L1 ERCC1 ESAM ETV3 EVC EWSR1 EXD2 EXOC3 FAAP20 FAM114A2 FAM184A FAM193B FBXO33 FBXO38 FDFT1 FGF1 FGF13 FGFR1 FHOD3 FLAD1 FLYWCH1 FMO1 FNDC3B FOXK2 FRMD8 FURIN FUT6 FXR1 FYN G3BP1 GABARAPL1 GBA2 GCOM1 GGCX GGT1 GIMAP4 GK5 GLIPR2 GLS GNAI2 GNB1L GPALPP1 GPBP1L1 GPX2 GRB10 GSTZ1 GTF2H1 GTPBP1 GUCD1 GYPC HAPLN3 HIPK1 HIVEP2 HLA-B HLA-F HM13 HMGA1 HNRNPA1 HNRNPD HPCAL1 HSF4 HSH2D HSP90AB1 HSPD1 HYI IFI44 IFNAR2 IFT122 IL16 IL18BP IL4R ILF2 ILF3 IMMP1L IMPDH1 IRF1 IRF7 IRF9 IST1 ITGB1 ITGB6 ITGB7 JAG1 JKAMP JMJD1C JMJD7 KCNMA1 KCTD20 KCTD21 KDM3B KHDRBS3 KIAA0319L KIAA1217 KIAA1328 KIF5C KIF9 KIN KLHL24 KLK10 KLK6 KLK7 KMT5A KRT7 LAMC2 LARP4 LDB2 LDHA LGALS3 LGMN LIMK2 LMBR1L LMO7 LPIN2 LRIG2 LSM12 LSM14A LSM14B LTBP1 LTBP4 LUC7L LUC7L3 LYST LZTS2 LZTS3 MAK MAP2K3 MAP4K3 MAP7D1 MAPT MARCHF7 MARVELD2 MASP1 MATR3 MBP MCFD2 MDC1 MDH1 MED6 MEF2D METTL2B MFF MFN1 MICA MICB MMP24OS MOGS MORF4L1 MORF4L2 MOSMO MPHOSPH8 MPI MPV17 MRPL33 MRPL55 MRRF MTDH MTERF3 MTERF4 MTMR12 MTMR14 MTMR3 MTRF1 MUC4 MUTYH MX1 MYB MYLK MYO10 N4BP2L2 NAB1 NACA NAMPT NAP1L1 NCK1 NDRG2 NDUFB2 NDUFV1 NELFB NFKBIE NFKBIZ NGLY1 NHERF1 NHSL3 NISCH NKTR NLRC5 NOAZFP NOD2 NONO NOP16 NOSTRIN NPIPB5 NPLOC4 NRIP1 NRP1 NUP50 NUP58 OCIAD1 OCRL OFD1 OGFOD2 OGFRL1 OGT OSBPL9 P4HA1 PABPC4 PACSIN3 PALM2AKAP2 PAN3 PANX1 PAPOLA PBX1 PBX3 PCM1 PCNP PCNX1 PCNX2 PDCD4 PDCD6 PDIA3 PEA15 PEX5 PFDN2 PFKFB2 PGAP2 PGM3 PHC1 PHF11 PHF8 PHOSPHO2 PICALM PIKFYVE PILRB PIP5K1A PKM PLAGL1 PLCL1 PLD3 PLEKHA6 PLEKHM2 PLPP1 PLXNB2 PLXNB3 POGZ POLG POLR3H POM121 PPHLN1 PPIE PPM1K PRDM2 PRKCE PRKCI PROM1 PRPF39 PRSS16 PSMA6 PSPH PTEN PTMA PTPN2 PTPN21 PTPRG PXN QTRT2 RAB1A RAB34 RAB40B RABGGTB RAC1 RAN RANBP3 RANGAP1 RBM12B RBM27 RBM3 RBM39 RBM47 RBMX RCC2 RCOR3 REL REXO2 RFC1 RFFL RFX5 RGN RGS12 RHNO1 RHOH RHOQ RIC8B RIF1 RILPL2 RMP64 RNF114 RNF14 RNF185 RNF24 RNF8 RNH1 RNPS1 RPL10 RPL15 RPL23 RPL5 RPL7L1 RPN2 RPS2 RPS25 RPS3 RREB1 RTN4 RUNX1T1 RWDD3 SANBR SAR1A SCAMP5 SCHIP1 SCMH1 SCML1 SDHC SDR39U1 SEC31A SEC61A1 SELENOT SEMA4C SEMA6A SENP6 SEPTIN2 SERBP1 SERF2 SERPINA1 SERPINA5 SERPING1 SETD5 SETDB2 SF3B3 SFSWAP SH3PXD2A SH3TC1 SH3YL1 SIK1 SIPA1L1 SLC15A4 SLC22A4 SLC3A2 SLC41A2 SLFN11 SLFN12L SMC4 SMCHD1 SMU1 SNCAIP SNX24 SOD1 SORBS1 SP3 SPATA13 SPATA7 SPP1 SPRING1 SRD5A1 SSB ST3GAL1 ST3GAL6 ST8SIA6 STING1 STOML2 STRN4 STX4 STXBP5 SYNCRIP TACC1 TAF11 TAF1D TAGLN2 TAL1 TBC1D8 TBPL1 TBX2 TCP1 TERF2 TET2 TEX30 TFPI TGS1 THAP3 THNSL2 TIMM8B TIMP1 TINAGL1 TJP2 TLCD5 TLE3 TLE4 TM2D1 TMBIM6 TMEM116 TMEM120B TMEM44 TMEM50B TMEM51 TMPO TNC TNFRSF10B TNFRSF18 TNIP1 TOP6BL TPM1 TPM3 TPRG1 TPT1 TRAK2 TRAPPC10 TRAPPC4 TRIM27 TRIM28 TRIM35 TRIP11 TSC22D1 TSR1 TTC36 TTI1 TUBA1C TUFT1 TXLNA TXNRD1 TYMS UBAP2 UBE2D3 UBE2Q2 UBE2V1 UBQLN1 UBR5 UIMC1 UQCRB USP10 USP21 USP3 USP42 VCAN VDR VEZT VKORC1L1 VPS26A VPS26C VPS37B VWDE WARS1 WASF1 WDPCP WDR82 WIZ WNK1 XBP1 XIAP XPO6 YBX1 YEATS2 YWHAE ZBTB25 ZCCHC14 ZDHHC5 ZFAND5 ZFAT ZMAT1 ZMIZ1 ZMYM5 ZNF107 ZNF138 ZNF250 ZNF266 ZNF333 ZNF37A ZNF433 ZNF532 ZNF598 ZNF638 ZNF639 ZNF7 ZNF706 ZNF789 ZSWIM4
Column: srep01689-s2.xls-S36e-2_Inclusion_in_Cancer-GeneID; srep01689-s2.xls-S36e-2_Inclusion_in_Cancer-geneSymbol
Caption: Supplementary InformationSupplementary Files

Genes (347): ABRAXAS2 ACAP3 ACTR2 ACVR1 ADAMTS9 ADGRG1 AFAP1 AK2 AKAP7 ALS2 ANK1 ANK2 ANK3 ANKRD10 ANKRD33B ANXA2 ANXA6 AP3M1 APCDD1L APOL2 APOL3 ARCN1 ARFGAP1 ARHGAP27 ARHGEF9 ARL8B ARMC10 ARPC2 ASAP1 ASPSCR1 ASS1 ATE1 ATG10 ATL2 ATP5F1A ATP6V1D AZIN1 B4GALT4 BBS1 BCAS4 BCL11A BCLAF3 BOLA3 BRD9 BRI3 BTG3 C14orf93 C6orf141 CARS2 CCDC57 CCDC91 CCT3 CD55 CDC42BPA CDC42EP1 CDCA7 CDK10 CENATAC CENPC CENPK CEP170 CEP43 CEP83 CERS5 CHP1 CHSY1 CHURC1-FNTB CLDN15 CLIC2 CLTA CNIH1 COG2 COG4 COL8A1 COL9A2 COMT COPS7B COX17 CPNE1 CPSF6 CTDSPL CTNNA1 DCTD DDX11 DENND4C DGKH DGLUCY DHDH DIS3L2 DNAJA1 DNAJC12 DPH5 DRC3 DTYMK EBPL ECHDC2 ECRG4 EEF1D EFCAB13 EIF2D EIF3E EIF3H ENTPD1 EPB41L3 ERCC8 EXOSC3 FAF1 FAM204A FAM221A FAT1 FBLN1 FGD3 FILIP1L FMNL2 FMO1 FXYD5 FYN GALK2 GGT1 GNB1L GPX2 GRAMD2B GRB10 GSTZ1 GTF2H1 HDLBP HGSNAT HLCS HMGA1 HNRNPH1 HSH2D HUS1 IFI44L IFT122 IL16 IL18BP IMMP1L ITGB1 JKAMP JMJD7 KCNMA1 KDM4C KDM5C KIF5C KIFC1 KYAT3 KYNU LDHA LMO7 LPXN LRIG2 LRRC51 LSM12 LYRM4 MAK MANBA MAP2 MAP3K4 MAPK9 MAPT MARCHF2 MARK3 MASP1 MCCC1 MCUR1 MDH1 MECP2 MED15 MED6 MFF MGST3 MINDY3 MMP24OS MMS19 MORF4L1 MPHOSPH8 MRM2 MRPL37 MSANTD3 MTFR1L MTHFD1L MTMR12 MUC1 MUC4 MUTYH MXD4 MYCBP2 MYO10 NACA NAMPT NAT10 NCALD NCBP2 NCK1 NDRG1 NDUFV1 NGLY1 NLRC5 NOSTRIN NR1H3 NRDC NSUN2 NUP50 NUP54 OCRL OGFOD2 OLFML3 OSBPL10 OSBPL9 PACSIN3 PASK PBX1 PDE4DIP PGAP2 PGM3 PHC1 PHC2 PHGDH PIN4 PLAGL1 PLXNB3 PNISR POFUT2 POLR3H POU2F1 PPM1K PPP1R3E PPP2R2A PRKAG2 PROM1 PRPF40A PTK2 PTPN2 PTPN21 PUF60 RAB35 RAI14 RASA1 RBIS RBKS RBM23 RBM25 RBMX RBP7 REV1 RFFL RFX5 RGMA RHOC RHOH RHOQ RIC8B RIF1 RNF24 RNF4 RPL15 RPL7L1 RSRC2 RUNX1T1 SCOC SDHC SEC61A1 SELENOK SELENOT SEMA6A SEPTIN11 SEPTIN2 SFI1 SH3YL1 SHISA5 SIPA1L1 SKP1 SLC20A2 SLC22A4 SLC2A11 SLC37A4 SLC41A2 SLC6A9 SLFN12L SMU1 SNCAIP SNU13 SNX13 SNX24 SORBS1 SORBS2 SPATA7 SRCAP SS18 SSR4 ST13 ST3GAL1 ST8SIA6 STK40 STXBP5 SYNCRIP TAL1 TAOK3 TAPT1 TBC1D10A TBC1D32 TBCEL TENT2 TEX30 TGFBI THAP3 THNSL2 TM2D1 TM2D3 TMEM106B TMEM119 TMEM44 TNC TNFRSF10B TNFRSF18 TPM3 TRIM35 TSC1 TSC22D1 TTC39B UBAP2 UBE2G2 UBE2V1 UBOX5 UBQLN1 VIPAS39 VWDE WDR73 WNK1 YWHAB YY1AP1 ZBTB21 ZFAND6 ZFAT ZMIZ1 ZNF107 ZNF250 ZNF280D ZNF333 ZNF385D ZNF433 ZNF512 ZNF532 ZNF664 ZNF706 ZNF789 ZSCAN21
Column: srep01689-s2.xls-S36e-3_Exclusion_in_Normal-GeneID; srep01689-s2.xls-S36e-3_Exclusion_in_Normal-geneSymbol
Caption: Supplementary InformationSupplementary Files

Genes (17): ABI1 BRD8 CLK4 CNOT2 COL1A2 FNBP1 HNRNPA1 HNRNPDL IFI16 LAS1L METTL21A PUF60 PXDN SELE SETX SPDYA UBQLN1
Column: srep01689-s2.xls-S36e-4_Inclusion_in_Normal-GeneID; srep01689-s2.xls-S36e-4_Inclusion_in_Normal-geneSymbol
Caption: Supplementary InformationSupplementary Files

Genes (100): ACAD11 ACHE ACTG2 ADGRD1 ALS2CL ANKRD13D ANKRD42 ARID1A ATF2 ATP10A C1D C1orf159 CAPRIN2 CASC3 CCHCR1 CCNL2 CD300LG CENPV CFAP119 CHORDC1 CLK4 CMTM7 COMMD3 COPS8 DDIT3 DDX24 DMRT2 DXO ECHDC2 ECI2 EEF1A1 EFNA1 GLS2 GORASP1 HDAC7 HLA-A HMGN1 HNRNPA1 HYAL3 IL16 IRF7 ISG20 JMJD7-PLA2G4B KLHL21 KLK3 LCN12 M6PR NACA NAGK NICN1 NPRL2 NR4A2 OGT PALS1 PCID2 PINK1 PPP6R3 PRP4K PSME2 RABGGTA RANGRF RBM39 RBM5 RNF181 RNF32 RPL13A RPL27A RPS28 RPS6KB2 RUSC1 SDF4 SETD6 SH3BP1 SH3TC1 SHISA5 SIRT2 SLC13A2 SLC26A11 SLC35B1 SLC43A3 SMTN SRSF5 SRSF7 STING1 STK40 TAB3 TAF1D TASOR THOC2 TJAP1 TMCC1 TMEM141 TMEM184A TRIM26 TRIM27 TUBGCP6 VPS28 YJEFN3 ZC3H11A ZNF839
Column: srep01689-s2.xls-S37a-2_Inclusion_in_Cancer-GeneID; srep01689-s2.xls-S37a-2_Inclusion_in_Cancer-geneSymbol
Caption: Supplementary InformationSupplementary Files

Genes (117): ACHE ACOT8 ACSL4 ACTG2 ADGRD1 ALAD APBB1 APTX ARFGAP2 ATF2 BPHL C1D C1orf159 CARD8 CBX3 CCDC74B CCHCR1 CFAP119 CHD4 CIMAP1B CLK4 COMMD3 COPS8 CPNE1 CXorf38 CYB5R1 DHRS2 DMRT2 EDF1 EEF1D EMC9 EPS8L2 FAM13A FKBP11 FUBP1 GAK GLS2 GPATCH4 HDAC10 HNRNPH1 IDH3B IL16 INPP5B INTS11 KRTCAP2 LCN12 MAP3K9 MPV17 MRPS2 MST1 MUTYH MYB NAA40 NABP1 NAGK NECAB3 NICN1 NOL8 OGFOD2 OSGEP P2RX7 PCID2 PCYT1A PFKL PPP1R12A PRELID3B PSD4 RACK1 RASA1 RBM39 RBM47 RELA REPS1 RNASET2 RNF216 RNF32 RPL13A RPL27A RPLP0 RTEL1 RUSC1 SDF4 SEC16A SECISBP2 SH3BP1 SIPA1L1 SIRT2 SLC12A9 SLC35B1 SLC35H1 SLC43A3 STAP2 SYTL2 TAF1D TCP1 TIMM17B TJAP1 TMEM134 TMEM141 TMEM25 TMEM268 TNK2 TPT1 TRIP12 TRMT2A UNC93B1 VPS26C VPS28 VPS37A WDR26 WDR45 WDR75 XPNPEP1 ZNF177 ZNF337 ZNF462 ZNF692
Column: srep01689-s2.xls-S37a-3_Exclusion_in_Normal-GeneID; srep01689-s2.xls-S37a-3_Exclusion_in_Normal-geneSymbol
Caption: Supplementary InformationSupplementary Files

Genes (14): AKAP13 ARHGEF10 CEP78 CSNK1G3 ENY2 GRAMD2B HIPK2 NUP214 PAM PCM1 PHF20L1 PRPF4 RABL6 SDCBP
Column: srep01689-s2.xls-S37a-4_Inclusion_in_Normal-GeneID; srep01689-s2.xls-S37a-4_Inclusion_in_Normal-geneSymbol
Caption: Supplementary InformationSupplementary Files

Genes (145): ABCD4 ABTB1 ACAA1 ADARB1 AKR1B1 AMPH ARHGEF40 ARHGEF5 ATXN2L AUP1 AUTS2 BACE2 BCL11A BCS1L BDH2 BPTF BTN2A2 CARS2 CCDC14 CCDC191 CD1E CDKN1C CHRD CIBAR1 CLK1 CPSF7 CREB3L4 DAG1 DCAF13 DET1 DGCR6 DGKZ DIS3L2 DVL1 DXO EFCAB13 ELMOD3 ENTPD4 EOGT FAAP20 FCF1 FUZ GAA GAPDH GCNT2 GPR162 HCFC1R1 HMGN2 HNRNPH3 IL32 IQCN KLHL24 LARP7 LETMD1 LLGL1 MAN2A2 MARS1 MATR3 MBD5 MED23 MIB2 MLF1 MRRF MTX1 MYB MYO1G NDUFV1 NEBL NGLY1 NICN1 NPEPPS NRBP2 NSUN4 NT5M OBSCN PABPC1 PDCD6 PDPN PGAP2 PHC1 PIGA PILRB PLAGL1 PLEKHB1 PLOD3 PLP1 PNISR PNPLA2 PPP2R2A PRDM4 PRP4K PRRC2C PSMC6 PTGER3 PTMA PTPRE PTPRZ1 RAB15 RABGGTB RAN RNF185 RPL13A RPL7A RPP30 RPS12 RPS16 RPS6KB2 RPS6KL1 RTEL1 SDHC SELENBP1 SIRPA SKA2 SLC12A7 SLC17A9 SLC25A37 SMARCA2 SPAG6 SPATA18 SPEG STARD10 STAT6 SYVN1 TAF1D THBS1 THOC2 TLE2 TMEM161B TMEM175 TMEM177 TNNT2 TRAK1 TRMT10B TRO TTC8 U2AF1 VPS29 WBP1 XPNPEP1 XPOT ZMYM2 ZMYM5 ZNF384 ZNF7 ZXDC
Column: srep01689-s2.xls-S37b-2_Inclusion_in_Cancer-GeneID; srep01689-s2.xls-S37b-2_Inclusion_in_Cancer-geneSymbol
Caption: Supplementary InformationSupplementary Files

Genes (123): ABCD4 ACO2 ADARB1 ADGRB2 AKR1B1 AMPH ANO9 ARHGAP26 BANP BCL11A BCS1L CABYR CCDC191 CD1E CEP68 CHCHD7 CHTF18 CIBAR1 COX7C CPNE1 CSPP1 DAG1 DCAF11 DCUN1D4 DGKZ DIS3L2 DMAC2L DYNC2I1 EFCAB13 EIF3L ELMOD3 FAAP100 FBXO3 FKBP10 FNTA FUZ GAPDH GEMIN8 GET1 GGA1 GOLGB1 HMBS HMGN2 HNRNPH1 HSD17B7 ING5 IQCB1 ITGA7 KIAA0586 KIF12 LAS1L LETM2 LETMD1 LRRCC1 MAN2A2 MATR3 MFF MLX MRPS11 MTO1 MTRF1 MUS81 MYB MYL5 MYO1G NCDN NGLY1 NOL8 NPRL3 NT5C3B NT5M NUP98 OBSCN OSBPL3 OSBPL9 P4HA2 PCBP4 PCID2 PFKM PGAP2 PHC1 PLEKHB1 PLEKHH2 PNISR PPP1R12A PTCD2 PTGER3 PTPRE PYROXD2 RAB15 RALGDS RETSAT RNF185 RPL13A RPL7A RREB1 SDHC SDR39U1 SEMA4A SH3YL1 SLC12A7 SLC17A9 SLC37A4 SMARCA2 SPAG6 SPATA7 SPEG SS18L1 STK36 TAFAZZIN TARBP2 THOC2 TMEM150A TMEM161B TMEM177 TNNT2 TSPAN4 UBE2N VEGFA WDR90 ZC3H11A ZC3HAV1 ZNF561
Column: srep01689-s2.xls-S37b-3_Exclusion_in_Normal-GeneID; srep01689-s2.xls-S37b-3_Exclusion_in_Normal-geneSymbol
Caption: Supplementary InformationSupplementary Files

Genes (7): ALDH18A1 FGFR1 KMT2C LDB2 PEX1 PTBP3 ZMYND8
Column: srep01689-s2.xls-S37b-4_Inclusion_in_Normal-GeneID; srep01689-s2.xls-S37b-4_Inclusion_in_Normal-geneSymbol
Caption: Supplementary InformationSupplementary Files

Genes (15): ANK1 CD274 CDK7 DMKN EPB41L1 KMT5A LPCAT3 MICALL1 MTHFD2L PPRC1 RAC1 RAP1B SPAG8 SRP72 STX16
Column: srep01689-s2.xls-S37c-1_Exclusion_in_Cancer-GeneID; srep01689-s2.xls-S37c-1_Exclusion_in_Cancer-geneSymbol
Caption: Supplementary InformationSupplementary Files

Genes (19): ARHGEF15 ARIH2 ATG16L2 CDKL3 DAP3 DPY30 FANCL GABBR1 GABRP HNRNPD HNRNPM NEIL1 PET100 PGD RPAIN TRNAU1AP YY1AP1 ZBP1 ZNG1A
Column: srep01689-s2.xls-S37c-2_Inclusion_in_Cancer-GeneID; srep01689-s2.xls-S37c-2_Inclusion_in_Cancer-geneSymbol
Caption: Supplementary InformationSupplementary Files

Genes (46): ABCB8 ANKRD10 ANXA2 ARIH2 B4GALT6 CCDC24 CDK10 CDKL3 CNOT2 CWF19L1 DENND2B DNM1L DPY30 DTYMK ENDOV GALNT7 GRIA3 GSN HDAC8 IMMP1L IRAG1 KCNMA1 LAPTM4B MCCC1 MICU1 MLF1 MPC1 MYB NGLY1 NSUN4 PGS1 PHF20 PTK2 RAP1B ROBO3 RRM2B SIGIRR SIPA1L1 TENT2 TMPO TNC TNFRSF25 TSLIG3C USP35 ZBP1 ZNG1A
Column: srep01689-s2.xls-S37c-3_Exclusion_in_Normal-GeneID; srep01689-s2.xls-S37c-3_Exclusion_in_Normal-geneSymbol
Caption: Supplementary InformationSupplementary Files

Genes (41): AASDH ANK1 ARFGAP2 ATOX1 BCL2L11 CD302 CPEB4 CTBP2 DLG1 DMKN DNM1 EPB41L2 FAM184A FGFR2 GCOM1 GOLGB1 HEATR5A HLA-A ITGA6 KRIT1 MAPDA MDM2 MED6 MRPL48 PGAP2 PLAT PLEKHA6 PTGES3 RAP1B RASA4 RELA SH3GLB2 SLC37A3 STX16 TBC1D25 TCF7L2 TSC1 TTC21A TTC3 VPS28 ZNF587
Column: srep01689-s2.xls-S37c-4_Inclusion_in_Normal-GeneID; srep01689-s2.xls-S37c-4_Inclusion_in_Normal-geneSymbol
Caption: Supplementary InformationSupplementary Files

Genes (428): AAAS ABCC10 ABCC5 ABCD4 ABCF3 ACAA1 ACAD11 ACCS ACSM1 ADAMTS10 ADARB1 ADCY4 ADGRL4 ADHFE1 AEBP1 AKR1B1 AKR1C1 ALDH3A1 ALS2CL AMT ANAPC5 ANKRD52 ANO9 AP1G2 APEX1 APOL3 AQP3 ARAP3 ARFGEF1 ARHGAP26 ARL2 ARMCX4 ARPC3 ARRDC1 ASTE1 ATAT1 ATF3 ATF4 ATG16L2 ATP5MC1 ATXN2L ATXN7L2 AZU1 B4GALT3 BAZ2A BCL3 BCS1L BDH2 BRD1 BRD2 BTF3 BTN3A3 C1QTNF6 CACNA2D2 CACNB3 CAPRIN2 CARD19 CARD9 CARS2 CASP4 CBS CCDC136 CCDC157 CCDC158 CCDC183 CCDC24 CCDC74A CCDC74B CCDC9B CCNK CCNL2 CD164L2 CD36 CD3E CDK16 CDK18 CEACAM19 CFAP119 CFAP157 CFAP69 CFAP70 CHD2 CHORDC1 CHRD CIZ1 CLEC7A CLIC3 CLMN CLU COASY COL17A1 COL7A1 COL9A3 CPNE1 CRACR2B CRBN CREBZF CRIP1 CSF3 CSTPP1 CUTA CXCL3 CYP4F11 CYP4F12 DCAF11 DCTN3 DDAH2 DDIT3 DDR1 DDX11 DDX18 DDX47 DDX51 DFFB DGKA DGKZ DHRS4L2 DNAH1 DNAH10 DNAJC11 DNASE1L3 DNHD1 DOCK8 DPF2 DYNC1LI1 EFCAB7 ELP5 EML3 ENDOV ENPP2 EOGT EPB41L2 EPHB6 EPN3 ERI1 ERICH1 EWSR1 F12 FAABTP FAH FAM135A FBXL6 FBXO7 FLII FLNA FOXP3 FTH1 GABARAPL1 GALT GAPDH GAREM2 GBGT1 GDPD3 GIGYF1 GMPPA GNG5 GORASP1 GPAA1 GPAT2 GPATCH4 GRIP2 GUCY1A1 HAT1 HAX1 HDAC7 HDLBP HID1 HIP1R HLA-C HLA-DOB HMGN1 HMGN2 HNRNPH1 HS2ST1 HTRA2 ICAM4 IDH3B IFFO1 IFT27 IFT80 IL32 ILK ILKAP INPP5J INTS6 INTS6L INVS IRAG2 ITGA10 ITGA3 ITGA5 ITK ITPRID2 IZUMO4 JAML JMJD7-PLA2G4B KAZN KCNC4 KDM2B KDM3B KLF6 KLF8 KLK5 KLRD1 KLRK1 KRT15 KRT18 KRT6A LAMA4 LARGE2 LCN2 LGI4 LILRB5 LIMS2 LLGL1 LST1 LY6K LYPLA2 MAMDC4 MAN2A2 MANSC1 MAP1LC3A MAP7D1 MAPKBP1 MARS1 MDGA1 MDK MFSD2A MKRN1 MLXIP MLXIPL MOK MORF4L1 MRPL55 MST1 MUS81 MYO7A NAALAD2 NAGK NDRG2 NELL2 NFKBIA NFKBIZ NICN1 NLK NME4 NOTCH4 NPAS2 NPEPPS NPHP1 NPHP4 NT5C3B NTRK1 OGFOD2 OXSM PA2G4 PABPC1 PABPC4 PAPOLG PAQR6 PARP1 PCBP4 PCID2 PFKL PGGHG PHF1 PHF20L1 PHF7 PHRF1 PIDD1 PILRB PKD1 PLAGL1 PLCD4 PLEKHG5 PLEKHH2 PNPLA7 PNPT1 POLR3C POMGNT1 POMT1 POMT2 PORCN PPFIBP2 PQBP1 PRG2 PRKD2 PRODH PRP4K PSMB4 PSMB9 PSMD11 PSMD13 PSMD4 PSME2 PTPRN QKI RACK1 RAD52 RAI2 RALGDS RANGRF RASGRP2 RASL10A RBM3 RBM33 RBM39 RCHY1 RELB RGS11 RHBDF2 RNF123 RNF207 ROBO3 RPL10 RPL12 RPL13 RPL13A RPL18 RPL23 RPL28 RPL3 RPL7A RPL8 RPP21 RPS2 RPS28 RPS6KB2 RSRC2 RUFY1 RUSC1 S100A13 SAMD4A SCARB1 SCNN1D SDK1 SEPTIN3 SETMAR SF1 SH3BP2 SH3TC1 SHE SHISA5 SHROOM4 SKIL SLAIN2 SLC17A9 SLC25A37 SLC35C1 SLC39A9 SLX4 SMARCC2 SMARCD3 SMARCE1 SMOX SNX15 SNX16 SP140L SPAG8 SPEG SRRM1 SRSF5 SSB SSR2 STARD3NL STEAP2 STING1 SULT1A2 SUPT7L SYNE4 SYT8 TAF1C TAF1D TAMM41 TCEAL2 TCEAL4 TCF7 TELO2 TFAP2A THADA TINAGL1 TLE2 TMEM175 TMEM218 TMEM33 TMEM41B TMEM91 TMX2 TNFRSF25 TNFRSF4 TNNT2 TNS2 TOGARAM2 TPM3 TPT1 TRAPPC13 TRIM27 TRIM45 TRIM69 TRO TRPT1 TRPV6 TTC21A TTC23 TTC31 TTLL3 TUBGCP6 UBE2V1 UBXN1 UNC45A VPS28 WBP1 WDFY4 WDR45 WDR70 WDR90 WDTC1 XPOT YBX3 YPEL4 ZBTB21 ZGPAT ZNF438 ZNF446 ZNF577 ZNF691 ZNF692 ZNF711
Column: srep01689-s2.xls-S37d-2_Inclusion_in_Cancer-GeneID; srep01689-s2.xls-S37d-2_Inclusion_in_Cancer-geneSymbol
Caption: Supplementary InformationSupplementary Files

Genes (5): BUD23 CC2D2A SPTAN1 UBA1 ZNF346
Column: srep01689-s2.xls-S37e-1_Exclusion_in_cancer-GeneID; srep01689-s2.xls-S37e-1_Exclusion_in_cancer-geneSymbol
Caption: Supplementary InformationSupplementary Files

Paper: PMC3631769 (part 6 of 12)
